Paper: PMC12143341 (part 7 of 8)
Gene lists read by software from the paper's tables and supplementary files (Rummagene). Names were converted to human gene symbols, whatever the organism studied; row order is not kept.

Column: mmc4.xlsx-6_Siganture_-_Singletons-Unnamed_2
Genes (909): NAP1L4, ANKRD12, ARHGAP15, PTP4A1, G3BP1, UQCRFS1, GABARAP, HOXB2, ISG20L2, ALG13, PDCD1, OFD1, GTF2B, CD69, RSBN1L, TAGAP, ANXA5, NAB1, APOBEC3G, PHF1, BRAF, JUNB, COQ10B, S1PR4, SRSF5, EIF4A2, ODC1, RBM25, LITAF, ZNRF1, IL2RB, SSR3, TOPORS, CTSA, ZNF706, EIF1B, CKS2, POMP, FOSB, TRAF1, HSPE1, TOMM7, ITGA4, FOS, PPM1G, MAZ, RILPL2, ASMTL, EIF5A, RNF114, GNAS, PYHIN1, BATF, CKLF, IVNS1ABP, UBB, PSMD13, SERINC1, ABCF3, DHX30, TRIM26, RGS2, BPGM, FBXO34, NENF, PRR5L, MAP3K8, LAMTOR2, IFRD1, PPIE, C14orf119, CDKN1A, HLA-DMA, MRPL20, LYST, SYAP1, TMEM9B, HDAC1, CDC123, CLEC2B, CD84, AZIN1, EOMES, SF3A3, TUFM, ARID5A, CTLA4, KRTCAP2, INPP4B, HLA-DRA, PSME2, BACH1, NDUFB3, PSMA6, RHBDD2, SRI, RAN, ARL14EP, CD5, DEK, ASF1A, GID8, GPCPD1, RFTN1, TOB1, MED28, PCIF1, BLVRA, CAPZA1, ENY2, TCP1, HP1BP3, LUC7L3, PLK3, DDX17, UQCRB, MRPL33, IDI1, TOX, B4GALT1, NINJ1, PPP2R1A, NDUFC1, UBE2B, UQCRC1, SIAH2, HBP1, COTL1, DUSP2, NIBAN1, TRMT112, LSM8, ELP5, GADD45A, TGFB1, POR, ATP1B3, OASL, NDUFS6, SLC38A2, SRP9, SLBP, RNF187, PELI1, SAMSN1, SESN3, LBR, SNRPG, DNAJB4, NDUFA3, NDUFA2, PFKFB3, STIP1, SNRPB2, AHI1, BST2, H1-4, ELL2, ARF4, IDS, SSU72, SQSTM1, ELAVL1, SAR1B, RBM38, MRPS18C, AP2S1, BRK1, PTGES3, ARPC5, GLOD4, SYNGR2, ZNF331, DKK3, TGS1, SDE2, TCEA1, NBEAL1, PPP1CB, TUBA1B, FAM177A1, RANBP2, SLC2A3, EMC7, ARID5B, BTG3, BCCIP, CD38, NDUFB1, MDH1, SPTBN1, SOCS1, TRAF4, SUMO2, CLK1, MCOLN2, LSM5, MAPRE2, GATA3, PPID, MRPL57, CRTAM, NEMF, C11orf58, ARL4A, GPR171, DUSP5, NDUFA6, FAM50A, PNPLA8, RNASEH2C, SRSF1, STAT5A, POLR2I, COX5B, TMA7, BLCAP, SF3B2, HSBP1, COX7C, CYSTM1, SURF4, ZFP36L1, CCNDBP1, ABLIM1, WIPI2, CHMP1B, SLC3A2, CALM2, TRAF3IP3, PCBP1, MRPS26, NFKBIZ, EIF5, GPBP1, MCL1, DENR, TMEM43, DDOST, CKAP2, EIF4G2, CCDC90B, PPP4C, UBE2S, MVP, RNF168, RAB11FIP1, PARK7, DUSP10, GBP2, MBNL1, TCF7, PGK1, RHOB, PSME1, DYNLL1, UBALD2, PSMC2, MAGED2, DNAJC15, TRA2A, UBE2I, ARFGAP3, SPN, SCAMP2, RNASET2, BACH2, RING1, SH2D1A, NR4A2, IFI44L, LRPAP1, RNF19A, GNLY, DBF4, RTCB, LAMP1, COPS6, NOP58, PSMC5, TUBA1A, ZNF267, SERTAD1, SRSF7, KLRD1, SEC61G, EPSTI1, RNF139, METAP2, MYADM, RSL24D1, LYAR, YPEL5, TMEM258, COXFA4, HINT1, SEC62, G3BP2, TANK, SAT1, UQCRQ, DNTTIP2, TSC22D3, BIRC2, H2AZ1, COX20, FLNA, MTHFD2, LAMTOR5, RGCC, GTPBP1, TRMO, ANAPC11, H1-2, PTP4A2, EIF1AX, CCNG1, DUSP1, BCL3, GLUD1, RSRC2, RASGEF1B, NFKB1, EMC3, ARMCX3, LAPTM4A, IFT25, NDUFAF3, CHD1, SERINC3, TAX1BP1, DDX3X, POLR2A, ATP6AP2, CSRNP1, PPP2R5C, UCP2, CD28, PPP1R15A, GBP5, KMT2E, PSMD2, FXYD2, GZMK, TNFSF9, GBP1, SON, BIRC3, RRP7A, SSBP1, PRNP, RIC8A, CDK17, PPP1R11, HLA-DQA1, CDKN1B, OAZ1, WASF2, AURKAIP1, GNA13, HMGB2, CHCHD7, PHACTR2, TMEM123, CD164, USP11, RNF181, SUN2, DNAJB6, SPOCK2, CYLD, STMN1, MAP1LC3B, SAMD3, CIAO1, C1D, CD58, LMNA, IMP3, NDEL1, FAAH2, TIMM8B, IRF2, SIRAL2, OAT, CNN2, CCR7, RABAC1, TNFSF10, TRMT10C, PBXIP1, KTN1, NDUFA1, HMGN1, NDUFV2, TMF1, ABT1, COX16, DHX9, SH2D2A, GZMM, CCDC174, CDKN2D, CASP1, SAP30BP, TOMM5, HNRNPLL, RNF213, DUSP11, RRAGA, TSPYL2, CMSS1, GIMAP4, EIF4A3, PNISR, HGSNAT, CCDC167, ROMO1, NDUFA12, CHORDC1, CMPK1, AKIRIN1, GEM, DUSP4, RBX1, HMGCS1, SPCS1, PSMB2, SNRPE, NICOL1, GSTO1, RNH1, TM9SF1, TRA2B, PLAAT4, RBM23, RBBP7, UBA1, MX1, TMCO1, RESF1, KGD4, TGIF1, AHR, MIDN, IL10RA, H2AX, ARLN, SVIP, TBCC, MT1X, TUBB4B, NDUFAB1, POLR2C, TNFRSF9, HNRNPU, LMAN2, SSB, HAUS3, NFE2L2, BRD2, RNF149, MLLT3, PDE4A, CCT7, GNG5, PSMB1, COX17, PSMB10, RBPJ, PRMT9, BTG2, UQCR11, NAMPT, DNAJB9, SAP18, GSPT1, MYLIP, EIF4A1, CTSS, FBXO33, XRN2, JMJD1C, AFTPH, U2AF1, ITGAE, CEP57, LDLRAD4, STAT1, GIMAP7, POLR2L, H4C3, BDP1, GADD45B, EIF3J, AOAH, DYNLT1, HNRNPK, EVI2A, PSMC4, SEC61A1, CCND3, BUD31, DCXR, CNIH1, DDX21, CMC1, PMAIP1, CCDC59, CYCS, YWHAB, NOP10, ARFGAP2, AKAP9, BRD7, PSMD4, DNAJB1, MATK, CTSW, SKIL, RASGRP1, INSIG1, HSPA1B, HLA-DPA1, EIF5B, NXT1, STAT3, ELF1, PHLDA1, ADSS2, FAM53C, RGS1, FYN, FABP5, AREG, EMD, DDX18, NAPA, TMEM208, BZW1, EAPP, ERH, TYMP, EMP3, BCLAF1, IRF1, XAF1, RAC1, PDCD5, MRPS7, COPS8, DEDD2, ARIH1, GPR183, VCAM1, PRPF6, NR1H2, DGUOK, CCPG1, IMPDH2, C1orf21, AKIRIN2, UQCR10, HNRNPH1, CYB5R3, YWHAH, TOP1, CRIP1, CDC37L1, NUDCD2, TIGIT, PIM3, CD27, OS9, PSMG2, SEC11C, MRFAP1, USP36, PIM2, SOCS3, LSM10, RALGAPA1, TMEM179B, ARID4B, RHOH, UBXN4, COX7B, ANKRD37, METRNL, TUBA4A, PPIB, ZNF394, GBP4, DBNL, VCP, IL9R, XBP1, HNRNPM, PET100, MTPN, RELB, UBL5, NEU1, HSPD1, ICOS, METTL8, BAG3, AAK1, SYTL3, GOLGB1, HERPUD2, AASDHPPT, MRPL52, GOLGA4, PSMD1, SF3B1, SCAF11, IER5L, H3-3A, U2SURP, IFITM1, ATF3, ETV6, FUS, ZBTB1, ABHD3, NSMCE3, CEBPZ, SEC61B, ANXA7, SMARCA5, STUB1, PSMA3, HLA-DQA2, JMJD6, NEDD9, NDUFB4, TSN, EIF2S2, KBTBD2, SERPINB9, COMMD6, PDE4D, DOK2, SCAND1, IER5, AFF4, CMC2, JUN, PPP1R2, SMDT1, KDM2B, PTPRCAP, EIF4E, ETF1, HTATIP2, BHLHE40, ISG15, GNB2, ZEB2, SDCBP, PSMB8, GGA2, FAS, MRPL41, TNFRSF4, ITM2A, H1-10, TRAT1, RAB9A, GTF3C6, NR4A1, PAIP2, RBM39, SF3B6, PDHB, OPTN, PHF5A, KLF6, HNRNPA0, COX6C, ISCA1, CFAP20, NR3C1, MAPK1IP1L, CARD16, CLTA, SURF2, GLA, CHMP2A, CD70, TIPARP, IFI6, TXNDC17, DDIT3, JUND, CMIP, SAP30, ARPC3, GRAMD1A, P2RY10, MANF, FUBP1, IL16, MAT2A, LEPROTL1, CSTB, SRPRA, MGST3, SEPTIN7, XAB2, CYRIB, NUDT4, SIK3, SFT2D1, S100A11, MORF4L2, ZC3HAV1, ITGB1, TNIP2, PTGER4, ADH5, MARCKSL1, CREM, SUB1, RANGAP1, HSPA1A, IFITM3, CLEC2D, ATP6V0D1, ZFP36, TAGLN2, SLA, DNAJA1, PSMA4, EIF4G1, SFPQ, PSMA5, ENC1, PRDX1, N4BP1, CDR2, NAA50, SOD1, MPHOSPH8, COPE, GLTP, TMEM140, PPP1R15B, VPS37B, FCMR, PLIN2, GYG1, PSMD7, HLA-DRB1, OST4, PSMB9, STARD7, ATF4, ELOVL5, SRSF2, MRPL10, CDK2AP2, ZC3H12A, WTAP, LAP3, JOSD1, ZNF10, CMTM7, TNFRSF1B, KPNA2, IQGAP2, TBCA, GSTP1, PIK3R1, PYURF, B3GNT2, AMD1, ENOSF1, IFNG, ADI1, EZR, CITED2, NR4A3, SH3KBP1, ARL6IP1, CXCR3, WBP11, PDE4B, LDHA, MAGOH, SATB1, SMIM12, TXNDC11, SLC7A5, CCT8, TSPYL1, ATRX, HSP90AB1, TRIM28, FKBP4, PRDM1, CD44, CCNH, REL, PGRMC2, ZFAND2A, TMEM167A, CBX3, IER2, EMC6, TMEM248, UBE2D3, SNRPD3, CCNL1, PAF1, PER1, HSP90AA1, RAB21, GCC2, NUDT21, SF1, WSB1, IL21R, MRFAP1L1, KDM6B, APLP2, TP53INP1, HSPA5, COPZ1, P4HB, LGALS3, SLC25A3, IRF7, DDX24, COPB2, NOL7, EIF3I, HERPUD1, KLF2, DEGS1, CXCL13, HMGN3, NFATC2, SUMO1, FOSL2, MT2A, ATP6V0C, HLA-DRB5, HSPH1, ZFAND5, SRPRB, ANXA1, SPTY2D1, CNOT6L, GABARAPL1, KDM2A, TRPS1, KLRC4, MRPL51, SETD2, RABGAP1L, PLEK, LTAP1, PTTG1, CACYBP, TRAPPC1, PDCD4, ISCU, POLR1H, HLA-DQB1, SBDS, LPCAT1, TNFAIP3, PRR13, NTMT1, TSC22D2, HNRNPR, SLA2, COX7A2, BCAS2, ISG20, YIPF5, RALA, NFU1, MIF, CXCR6, DDX27, CCT5, HSPA8, PDE3B, MED4, JMY, STX11, ATP2B1, EMC10, KLRG1, CYBA, YBX3, STAU1, STRAP, LIMD2, TSC22D1, GNG2, GIMAP5, SNRPF, APOBEC3C, OSTC, HLA-DPB1

Column: mmc4.xlsx-6_Siganture_-_Singletons-Unnamed_15
Genes (891): GIMAP4, MTHFD2, UQCR11, WDR82, JUNB, CLIC1, IL2RB, VIM, H2AZ1, SEPTIN7, MOB1A, UBLCP1, FAM53C, AKNA, AP3S1, SOCS1, CBX3, TPM4, TRAPPC1, CHCHD7, IKZF3, HNRNPH1, TANK, AFF4, GSTK1, YWHAQ, PPIB, NEDD8, AKAP13, ACTR3, ARHGAP15, HLA-DPA1, CD83, HERPUD1, HNRNPA0, TOB1, HNRNPC, RASA2, FGFR1OP2, ODF2L, PCF11, PRKAR1A, SAMD9, NDUFB3, SSH2, GBP4, RINL, RALA, CD6, ATP8A1, ZEB2, DYNLRB1, EMP3, GNAS, SUB1, CYRIB, UBL5, HMGN3, ORMDL3, IFI44L, ZNF800, SUMO3, NDUFB10, HLA-DQA1, GOLGA4, C6orf62, TNFSF9, UBE2L3, RNF114, RABAC1, SERTAD1, COMMD8, ERN1, RCAN3, LTB, TYMP, NDUFB7, PPP1CA, PTBP3, LY6E, TGOLN2, CD96, INSIG1, SLAMF1, S100A11, RNF213, NME2, TBCC, CEBPB, NDUFS8, GBP2, PLEC, PSMA3, ATF4, ZYX, ZFAND5, ADAM10, NIBAN1, SYTL3, TXN, PTPN7, PRKCH, HLA-DQA2, UQCRQ, COX6C, FNBP1, IRF2, CCND3, RGS10, SH3BGRL, PHC3, WNK1, DBI, APBB1IP, PRDX5, STIM2, HSPA6, ABI3, CHMP5, XCL1, EXOC2, COPZ1, NUP107, HIGD2A, PTPN6, GYPC, CHD2, ADGRE5, JTB, ATP6V0E2, LGALS3, C12orf75, VASP, TAP1, LSM6, NUDT4, ATP6V1F, NT5C3A, MACF1, TMED2, RBMX, TP53I13, LIMD2, FRYL, CALR, UGP2, FKBP11, SKAP1, PSMB8, ITGB1, YWHAE, EMC7, ITM2C, MAPRE2, CD8B, SHFL, PTGER4, CD2, BTN3A2, BCL11B, PPP1R16B, PLP2, PTPN22, CAMK4, SNTB2, MLF2, MAP4, HCST, DDIT4, VAMP8, MX1, VPS37B, CMTM3, CSRNP1, GPR65, NOP58, SNRPA, RESF1, PAG1, NR4A2, ZC3HAV1, ELL2, TALDO1, DSTN, HMGB2, SDF4, EIF4A3, IER2, TTC14, ZFP36L1, SCP2, ZNF493, JAML, EEF2, CD63, ARID1A, SRSF3, ICOS, TRABD, OSTF1, BCL2, IDI1, SRSF5, SUCLG2, ANXA5, DIDO1, POLR2A, SELPLG, PHF11, CBLB, TMEM14B, RNPC3, PYURF, YBX3, AHNAK, INPP4B, IMP3, ISG15, TRAF3IP3, RAB8A, PIP4K2A, SIRPG, MAT2A, TUBA1A, TC2N, XCL2, MBNL1, LCP2, TNFAIP8, ARHGEF3, REEP5, IFITM3, PIM1, GIMAP6, CDK6, PSMB9, LRP10, PRNP, PDE4B, SURF4, KLRB1, SLC2A3, SYAP1, CYFIP2, JUN, RBIS, PRKDC, RBM38, KLRG1, PSMA7, IFI6, NNT, SPN, RANBP2, HNRNPH3, KLF6, NDUFB2, ACAP2, UBE2D3, HMGA1, DCTN3, ATP2B4, FOXN3, PRKX, UFM1, H2AZ2, CNOT2, IDS, ISG20, MGP, PI4KA, LRRN3, MVP, CCDC85B, BIRC6, CASP4, ITPR2, NDUFB1, SRM, GIMAP1, SNRPF, NCOR1, ETF1, DNPH1, GYG1, CPNE1, DENND2D, FKBP5, ZC3H12A, ATP1A1, EIF4E3, IFI27L2, GNG2, SYNE1, RSF1, RNF10, MT1F, ACTR2, CD69, SRSF1, ARPC1B, ZBTB7A, CNOT4, CTDNEP1, CD8A, SUPT20H, CD47, RNH1, RBMS1, SP110, GNG5, MITD1, LCK, DOCK10, ANKRD44, MIDN, HLA-DQB1, SAMD3, ACAP1, SEMA4D, PACS1, ETS1, RSRP1, SLC7A5, OASL, SMDT1, NFE2L2, ASH1L, ANXA6, RIN3, NUTF2, LASP1, MSN, PFKFB3, CLDND1, ATM, NAP1L4, ENO1, GZMB, PDCL3, PRDX6, KMT2A, SASH3, H2AX, TSC22D3, TXNL1, DYNC1H1, DUT, PDS5A, GLRX, STAT3, ANXA1, PTPRCAP, LSP1, SQSTM1, IFITM2, WAS, NR4A1, HLA-DRA, TUBA1C, ZRANB2, MAP1LC3B, COX8A, EIF5A, SLF1, FAM50A, BTG3, HLA-DRB5, CSNK1A1, SCML4, CKLF, HUWE1, SPOCK2, RNF187, BIRC3, INPP4A, HERC2, SLA, SIGIRR, DGCR6L, GPRIN3, NDUFS7, CSK, SMAP2, EIF4H, GPR183, WAC, CTSC, MGAT1, MT2A, P4HB, ATP2A3, BIN2, FOSL2, EIF4A2, PREX1, ARPC5, SUN2, EIF1AX, POLR3GL, TMEM109, COPB1, CTSA, RNF19A, N4BP2L2, PARP8, FOSB, KDSR, GTF3A, SLC4A7, NUP98, IRF7, GLIPR2, RBBP4, PIK3IP1, PSME1, MX2, TPI1, TASOR, MRFAP1L1, IFNG, OGDH, PPM1M, DRAP1, CDC42EP3, DOK2, SLC3A2, SUPT3H, WIPF1, ARHGEF1, ARL4C, APRT, KLF13, ATP1B3, NICOL1, SEC61G, NFKBIA, TNFRSF1A, ENY2, AP2B1, TTC39C, CUL4A, COX7B, COX5A, PTPN4, TLE5, LENG8, SF3B5, S100A6, GZMH, CRIP1, PPP1R15A, USP15, ACP5, SRSF11, TUBB2A, TRIP12, ZNF683, STAT4, PTK2B, FBXW5, ARF5, TNFAIP3, TBCB, LMNA, SELL, CALM3, SLFN12L, DNAJB4, GBP1, PITHD1, AAK1, TTC13, OPTN, ANKRD10, HMGN2, TGFBR2, DAD1, BRD2, IQGAP1, PARP1, UBE2L6, ITGB7, PRRC2B, ARL6IP4, MT1E, PSMB2, S100PBP, PABPN1, MCL1, APH1A, ALDOA, EVL, TMCO1, SLA2, LAT, NFATC2, FAAP20, CASP1, BHLHE40, PDE4DIP, CLK1, TMEM243, APMAP, SP140, EIF3D, RNF181, IFT25, GAPDH, RAB1B, SEPTIN1, ZNF276, RORA, HLA-DMA, ANAPC11, MDFIC, STK10, EIF2AK2, GADD45B, PRKACB, HOPX, PNP, TSPAN32, CABIN1, SLC75A1, TCIRG1, TRIP11, MYH9, CSTB, ZAP70, IFI35, VAMP2, LDLRAD4, CTSD, IKZF1, TNIP1, NARF, CITED2, RAC2, ABI1, PBX4, THYN1, FYN, SAMSN1, CD164, PNISR, OSBPL8, ZNF207, SMAP1, GLUD1, IL10RA, FDFT1, OGT, IL2RG, GBP5, FOXP1, RGS2, TNFSF8, USP36, MYCBP2, AOAH, CDC37, PLSCR1, HSPB1, NONO, SSBP1, KCNAB2, PDIA6, TLN1, NDUFA6, ARL6IP5, APOBEC3G, SIT1, DIP2A, DENND1B, SMCHD1, SAMD9L, ELOVL5, ITGAE, CD82, APOBEC3C, IRF1, SEC11A, EEIG1, ARPC3, MAP2K3, BSG, ITK, LUC7L3, BCL2L11, FKBP8, ARHGAP4, THEMIS, ZFP90, NEU1, POLR2L, PGAM1, B4GALT1, RBL2, SNTB1, PSTPIP1, GMFG, VCP, DDX5, BCL2L1, GPI, DARS1, RGS1, KMT2C, SHISA5, GRAP2, SP100, HNRNPU, NDUFA3, OCIAD2, BCL3, APOL6, ZNF331, HMGN4, NOP56, DIAPH1, DEDD2, ANXA2, DEF6, CD99, CD52, FLNA, RAP1B, PPP1R10, PLEKHA2, CAPZB, TCP1, MED10, BPTF, PER1, HMOX2, CDKN1A, RBX1, MYO9B, LPCAT4, NDUFS6, NHERF1, HSPA1B, CTDSP1, RUNX3, NFKBIZ, MRPL33, RECQL, EIF4G2, OXNAD1, RCSD1, NCF1, PPP2R1A, DNAJB1, RBCK1, PTGDR, GPR132, ZFP36, SAMHD1, VPS13A, STARD7, VDAC1, PRKCA, NHP2, U2SURP, RSBN1L, CLEC2B, CYCS, S100A4, ERAP2, ZFP36L2, LGALS1, ODC1, CORO1B, SNRPB, BUD31, TAPBP, CD3G, SATB1, ABRACL, CELF2, RAB6A, S100A10, SPP1, NDUFA13, KCNA3, TAOK3, DYNLT1, SS18L2, SRSF4, COX6B1, SEPTIN9, PLEKHF1, SEC11C, AMD1, BST2, FOS, CSDE1, KPNA2, PLAAT4, PDXDC1, NAPA, IFI16, GIMAP7, IL32, ITGAL, ATP6V0B, ADH5, MAP3K8, TMEM219, MDH2, ARID5B, CSNK1D, JMJD6, ARPP19, RER1, ZNF862, MPC1, NAA38, RAB5C, XAF1, CYTH4, TMEM258, MT1X, CXCR3, TUBB, ARRB2, ARPC5L, LCP1, MYADM, MBNL2, SAP18, RBM5, CD27, CHURC1, COG5, ID2, TSEN54, CAST, CALCOCO2, GSPT1, RALGAPA1, ARHGAP9, RAB14, PIK3R1, RALY, CCAR1, AKIRIN1, ALOX5AP, GPR171, NDUFA2, DENR, DPYD, PIBF1, SLC38A2, HSPA1A, KLRD1, RAB5B, PPCS, SSBP4, LPXN, CKS2, TNF, GUK1, REL, CAPG, BAG3, MAPK1, CCNH, TAGAP, AUP1, CD44, BRK1, YME1L1, POLR2J, NMRK1, ZNHIT1, DDX3X, TPM3, TRA2B, MYL12B, PKM, POLR1D, RAB7A, CCDC82, WSB1, GNPTAB, ADD1, RAP1GDS1, LNPEP, HM13, DHRS7, CTBP1, MYL6, DUSP1, PSMB10, CAPN2, GABARAPL1, TMEM123, NR4A3, SDHD, CASP8, STOM, IL16, KIF5B, ARPC2, UPP1, MICOS10, BANF1, DYNLL1, CLIC3, HNRNPUL1, MAP2K2, FMNL1, DOCK8, ACTN4, CD48, UBASH3A, PURA, PTP4A2, XRN2, RABGGTB, KTN1, GZMA, EMB, HLA-DRB1, RHOH, IFRD1, ARF6, ACP1, CCSER2, CAP1, TBC1D10C, RNF139, MTRFR, SLFN5, TSPO, TRIM22, YPEL3, PTP4A1, METTL9, GABARAPL2, RNF166, RHOB, SRP9, PPM1K, SEPTIN11, SEL1L3, GNLY, USP11, STAT1, TUBB4B, PHF14, ARLN, PNRC1, MYO1G, CARD16, MATK, IGF2R, CDK17, CCND2, HSP90B1, PSME2, CD53, PRELID1, CMC2, NAA50, TOMM5, MYO1F, DNAJB9, CXCR6, ETHE1, TCTA, TMOD3, MGST3, PARVG, ROMO1, LAP3, CTSW, PRMT2, UBE2G2, KPNB1, CISH, PPP1R18, NLRC5, AP2M1, EGR1, MYL12A, FKBP1A, ADAR, ICAM3

Column: mmc5.xlsx-1_cNMF_Programs-Unnamed_2
Genes (200): EZR, YPEL5, PITHD1, HNRNPA0, PABPC1, ATP1B3, KPNA2, BRD2, NR4A3, GPCPD1, ARID5A, PDCD4, MCL1, OAT, ZFP36, MYADM, YBX3, SYTL3, CTH, CXCL16, SRRT, INSIG1, LITAF, TSPYL2, ADGRE5, ELL2, IFRD1, HNRNPUL1, PNRC1, TNFAIP3, ARL6IP1, SLC7A5, HSPA9, CALM2, YWHAZ, CNOT6L, VPS37B, JMY, RALGAPA1, PDE4B, ELF1, DDX24, ABLIM1, FOSL2, LDHA, POLR2A, ISG20, SF1, EIF4G2, DNTTIP2, SMAP2, HERPUD2, PTMA, SRRM1, SLC3A2, CDK16, EMD, RNF125, JMJD6, ALG13, BIK, CMSS1, FBXO34, ANXA1, RBM39, MRPL1, PAF1, RNF19A, GPR183, NDUFS5, MAT2A, LAPTM4A, ISCA1, ZBTB1, RUNX3, AUTS2, ARL4A, NUCLEOLIN, EIF1, CDK17, TUBB4B, TNFRSF1B, PER1, NOP58, IDS, TGFB1, FAM177A1, BZW1, GPR132, SLC38A1, CHD1, SLC16A3, CYCS, AKIRIN1, TRAF4, NAMPT, PIK3R1, RNF138, CD55, DHCR7, SMCHD1, SRSF2, NR3C1, BAZ1A, RGCC, LMNA, UBE2B, MARCKSL1, CHD2, NIBAN1, SLBP, EIF4A3, MAP1LC3B, DUSP4, RNF149, GABARAPL1, CALM1, CYSTM1, TUBA4A, SLC25A3, ZFP36L2, SATB1, JOSD1, WDR74, GNG2, CHMP1B, UAP1, G3BP2, RARA, KDM6B, NAA50, ARF4, SFPQ, PBX4, P2RY8, PLEKHA2, EML4, NUP98, RILPL2, HSPD1, ATP6V0C, PDE3B, SC5D, IDI1, NASP, PHF20, CSNK1D, KLF3, PPP1CB, PGK1, BCAS2, ARHGDIB, PDCL3, HSPA5, CXCR4, TIPARP, SRSF5, PDE4D, FYN, ODC1, ETF1, SRGN, SKP1, REL, NSMCE3, LEPROTL1, PGAP1, SYAP1, PPP1R16B, SARAF, GSPT1, RANBP2, EIF5, ZNF331, GLIPR1, CSRNP1, AMD1, NANS, CREM, CD44, SKIL, SAT1, SLC2A3, NPM1, SDCBP, CEBPZ, FTH1, DDX21, NR4A2, MAPK1IP1L, UBC, DNAJB6, PFKFB3, CALR, ENC1, USP36, SRSF7, PTP4A1, BTG1, RBM38

Column: mmc5.xlsx-1_cNMF_Programs-Unnamed_3
Genes (199): SH3BP5, CD37, PABPC1, TBC1D10C, COX7C, KLF3, RCAN3, UXT, FAU, RIC3, CRIP2, TRAF3IP3, MYC, VSIG1, MYL12A, SH3YL1, CAMK4, PIK3IP1, EDA, RASGRP2, ARL6IP4, BIN1, ACTN1, TRABD2A, PNISR, PCBP1, NOG, R3HDM4, SEPTIN6, NPM1, VIPR1, TRADD, GMFG, CORO1A, VAMP2, STMN3, STK38, EIF3L, ABHD14B, PASK, PCED1B, UBXN1, OXLD1, AQP3, TMA7, RSL1D1, ANKRD55, LPAR6, LIME1, EPB41, GSTK1, FXYD7, EIF3F, EPHX2, ARHGDIB, ABLIM1, EEF2, CD48, LIMD2, OXA1L, TMSB10, EIF3K, PLAC8, NME2, BEX2, UBA52, APRT, UQCRB, PLEKHB1, GPSM3, EEF1D, AK5, IFNGR2, SNRPD2, FXYD5, EIF3D, FBLN5, EIF3H, LDLRAP1, C1QBP, EIF3M, COX4I1, CFP, FHIT, FOXP1, NDUFB9, LEF1, ATM, GIMAP5, IL16, NDFIP1, SPINT2, SUN2, LTB, OXNAD1, TXK, FLT3LG, SORL1, GIMAP2, TMEM123, FCMR, KLF2, PFDN5, COMMD6, CMTM8, SMDT1, AIF1, NOSIP, IL6R, MZT2B, PRKCA, TCF7, SELL, PTPRCAP, EEF1A1, ERP29, CDC25B, RASA3, ICAM2, IL7R, DGKA, S1PR4, GCSAM, PHB2, EIF4EBP3, THEM4, CD3E, DENND2D, LAMTOR4, ANP32B, GRK6, PI16, GIMAP4, ADD3, CHMP7, GIMAP7, RGS10, GIMAP1, EEF1G, PIM1, APEX1, EIF3E, PTGER2, EIF3G, RCSD1, NSA2, SERINC5, SEPTIN9, HINT1, TMEM204, ST13, EIF2S3, EEF1B2, SAMHD1, SLC25A6, EIF4B, MFNG, CHURC1, BIN2, ARHGAP15, TPT1, HIGD2A, ITGA6, IFITM1, CISH, CD52, CITED4, PRMT2, TMEM63A, ITM2B, GYPC, PXN, NACA, SSR2, LDHB, CCR7, DPEP2, VPS51, C1orf162, CNN2, CCND3, ANXA2R, ALKBH7, PSIP1, SLC40A1, C12orf57, BTF3, EMP3, TLE5, RNASET2, S1PR1, MZT2A, TCEA3, EVL, TESPA1, TOMM7, MAL, FBL, HNRNPA1

Column: mmc5.xlsx-1_cNMF_Programs-Unnamed_4
Genes (199): PLEC, NR4A1, ARL4A, ZC3H12A, THEMIS, CDKN1A, RBMS1, CSRNP1, IVNS1ABP, ANXA1, TLE1, TPBG, AHR, MGAT5, CD99, ADAM19, TPPP, GADD45B, CYB561, TOB1, CA2, KCNA3, PLK3, TAGAP, GLUL, ZFP36L1, PHLDA1, DDX3X, MACF1, PLCB1, SYTL2, EMP1, MCL1, CCL20, FAS, KDSR, NEDD9, DRC9, KLRB1, KIF5C, JMJD1C, TTC39C, STAT4, GLUD1, CCR6, ATP2B1, CCNH, ZFP36, BTG2, LTC4S, TUBA1A, ZBTB16, TNFAIP3, TIMP1, AQP3, RORA, NCR3, MBNL1, IL18RAP, ZNF267, SCML4, TNFRSF25, GPR183, RGS16, PBX4, CD96, RGCC, ADRB2, CD53, CDC42EP3, AGPAT4, RORC, PLP2, LMNA, ADAM12, S100A6, IL4I1, SGK1, MYBL1, NR1D1, CD2, PTGER4, CFH, NFKBIA, PERP, STOM, IDS, TNF, ARL4C, SLC2A3, CDK17, CCNL1, YWHAZ, DUSP1, ELK3, IER2, TNFSF13B, ODF2L, RUNX2, JUND, CD226, CRIP1, ADGRE5, PARP8, SLAMF1, LRRFIP1, KLF6, LCP1, VIM, CEBPD, MYH9, RARA, SLC4A10, CTSH, CRY1, IFNGR1, GLIPR1, PPP1R15B, JUNB, YWHAH, MYADM, IQGAP1, TUBB4B, NEU1, PPP3CA, TIPARP, ANKRD28, PLAUR, IL23R, RBL2, COLQ, DHRS3, S100A11, EMB, PBXIP1, TMEM200A, JUN, PRNP, PIM1, PPP1R15A, CD40LG, ATP2B4, PTGER2, SPOCK2, CD69, CERK, DPP4, NLRP3, KLF10, YWHAQ, CD44, ZFP36L2, ANXA2, MAP3K4, TAGLN2, GPR35, CAPG, BHLHE40, CD52, DSE, CELF2, MBNL2, IL7R, DUSP6, LTK, S100A10, IL18R1, FKBP11, ABCB1, ANTXR2, DDX5, PNP, LGALS3, TSC22D3, IER5, FOSB, GPR65, CDC14A, LCP2, ITM2B, NFKBIZ, EML4, EFHD2, ID2, GPR25, MGAT4A, CITED2, S100A4, SYNE2, TGFB1, DYNLT3, FOS, ERN1, ATP1A1, AHNAK, ATF3, GPRIN3, EGR1, PRDM1

Column: mmc5.xlsx-1_cNMF_Programs-Unnamed_5
Genes (199): GZMB, DUSP4, SRGAP3, RGS1, PDLIM4, CBLB, CAPG, ZEB2, PRDX6, NBL1, LSP1, DBN1, CD63, KLRK1, ACTB, MPST, HLA-DRB1, KIR2DL4, PAG1, KLRC2, CKLF, POLR1E, CPNE7, CD3G, RABAC1, SNAP47, AKAP5, IL9R, IL2RB, SIRPG, AHI1, SCUBE1, ZNF683, KLRD1, GPR25, GFI1, HLA-DQB1, ITGAE, KCNK5, TNS3, CAPZB, CHN1, GLUL, MSN, TNFSF4, ANXA5, TBCD, VCAM1, IL18RAP, ACP5, KRT86, CTLA4, PRF1, HLA-DQA1, CD101, CD3D, CLSTN3, CD96, HTRA1, GNLY, PHLDA1, KLRC1, ARPC2, SYNGR3, CD244, SOX4, GZMH, WIPF3, TTC24, ARHGAP9, C12orf75, CARS1, IDH2, RGS9, CFL1, SYTL2, CD38, KRT81, FAM3C, GALNT2, SLA2, FKBP1A, SLC27A2, LDLRAD4, SLC2A8, RAB27A, LAG3, FUT8, ADGRG1, SPRY1, CLIC3, COTL1, DAPK2, LIMK1, SH3BGRL3, JAML, BLOC1S1, HMGB1, HOPX, CD7, CD8A, SLC1A4, ANKRD35, CLIC5, LAYN, APOBEC3G, PDE3B, IFI27L2, ITGA1, NKG7, ARL3, APOBEC3C, ACTN4, PDE4D, CXCR6, SYTL3, FSD1, ATP10D, RBPJ, NCR1, CD3E, PTPN22, NDFIP2, LGALS3, GLDC, PDCD1, CXCL13, GOLIM4, ZYX, TPI1, MYO7A, CTSD, HLA-DPA1, BCAS4, CD2, CD52, NELL2, ALOX5AP, MYL6, PRDX5, SLA, BCL2L11, KLRC4, PLPP1, DOCK5, ITGB7, AFAP1L2, TNIP3, CLNK, PLAAT3, IFNG, IFITM10, RAC2, HAVCR2, TMIGD2, CLIC1, ABI3, CHST12, HLA-DRA, CD8B, GZMA, ABCA2, OXNAD1, TIGIT, ATP8B4, MYO1E, HLA-DPB1, CD74, ABCB1, SAMSN1, SLC7A5, CTSW, ETV1, PTMS, RUNX2, CIMIP2B, PRDM1, ID2, FASLG, NAP1L4, HCST, CD82, SCCPDH, CD9, ANKRD28, ENTPD1, IKZF3, PGK1, CLEC2B, EVL, KLRC3, LRRN3, RHOA, HLA-DMA, GAPDH, RIN3, BHLHE40, GPR34, CSF1

Column: mmc5.xlsx-1_cNMF_Programs-Unnamed_6
Genes (199): ABHD14A, UBE2F, PNRC1, CTSD, ZC3H12A, HEXIM1, XCL2, RASGEF1B, CORO7, CD68, SDCBP, ARPC1A, RBM27, APOE, MAT2A, IGFLR1, ERO1B, TUBB2A, NFE2L2, RHOH, COTL1, KLRC4, ARF4, DUSP5, CD83, DDIT3, TMBIM4, ZNF296, HMGN4, TPST2, HSPA2, TYROBP, IRF9, C12orf75, CDKN1A, UBE2W, ARPC4, SRSF3, TNF, NFKBID, MARCKSL1, EIF1, GEM, ERRFI1, NAF1, ZFP36, COA8, EGR3, OAZ1, SAP18, CKLF, ARPC1B, DUSP1, C1QC, RAPGEF6, CITED2, BORCS8, BACC1, VAMP2, CCDC107, IFNAR2, FCER1G, ATF4, FKBP1A, ZFP36L1, ARL4D, JUNB, YPEL5, LBH, JMJD6, XCL1, NAA10, CHMP1B, ID1, ZFP36L2, ETV3, RGCC, ORMDL1, LIME1, NR4A1, NR4A3, CNPY2, TAGAP, PPP1R14B, BCL11B, RNASEK, SLC38A2, IER3, DYNLL1, ANKRD37, CKS2, CDKN1B, EGR2, ATP6V0C, ARL6IP1, RALGAPA1, PSMA2, DDX39B, NDUFA11, DNAJB9, WSB1, KLRK1, CDK2AP2, AREG, NDUFB8, CLDND1, CSNK2B, RHOC, SMAD7, EGR1, CHMP4A, GTF2B, IFI30, VKORC1, RNF139, BABAM1, PDE4B, GPR174, IFRD1, SERTAD1, ISG20L2, GLA, IRF1, NDUFA13, IER2, C1QA, H2AX, SLFN11, NDUFA7, RSRP1, REL, ERF, PCBP2, ALKBH5, INTS6, TSC22D2, FUS, FOS, EIF4A1, H2AZ1, HIGD1A, AMD1, KLRC2, ARL5B, TUBA1C, RNASE1, SLC2A3, H3-3B, GADD45B, BRD2, NR4A2, BLOC1S1, SFT2D1, NDUFC2, ZNF331, PRMT9, CALM2, DDX3X, FTL, SOCS3, CSRNP1, SKIL, UBE2S, APOC1, GABARAP, PMF1, TUBB4B, FOSL2, GPS2, PIM3, TOB2, MAFF, PPP1R10, ITPRIP, PTMA, TC2N, SRSF2, KDM6B, TNFSF9, CMC2, NXT1, INSIG1, FAM53C, C1QB, SAMSN1, FOSB, ANKRD10, DNAJA1, ABHD5, DUSP2, MPZL3, TUBA1B, TNFAIP3, BTG2, MIDN, SNAI1, ICOS, CORO1B, TAP2

Column: mmc5.xlsx-1_cNMF_Programs-Unnamed_7
Genes (198): LBHD1, CTSC, HLA-DPA1, PLCG2, TNFRSF9, AFAP1L2, APMAP, CCDC141, CCR5, APOBEC3G, PDE4DIP, NELFCD, CDKN2C, SPRY2, SIRPG, CMC1, DDX17, IL10RA, PRF1, AOAH, GALM, IKZF3, CAV1, PRKCH, TNFSF4, S100PBP, APOBEC3C, NIN, NUCB2, TNFSF9, HLA-DRB5, HLA-E, TRAF5, RAB1B, DKK3, TERF2IP, PTPRC, CENPE, CBLB, CD8A, ITGA4, KLRG1, TIMD4, HCST, PRR5L, GZMK, CHST12, AKNA, SEMA4A, TRIM9, GNAS, DGKZ, MS4A6A, CLDND1, ST8SIA4, H1-3, PARK7, CXCR3, BLVRA, PTMS, SH3KBP1, TRPS1, ATP9A, SNAP47, DZIP3, FABP5, DENND2D, LCP1, EOMES, RNF213, CD81, FXYD2, LAG3, SMIM43, ITGB2, SNX18, WIPF1, HLA-DQB1, SIT1, PMAIP1, RASSF4, CDKN2A, ZBTB38, LYST, ADAM28, SHROOM3, PLEK, PSMB9, HLA-G, MCOLN2, GNG12, FXYD6, GBP5, HLA-DOA, ALPK2, GBP4, PON3, DUSP4, PSTPIP1, HLA-DQA2, F2R, SYNE1, DTHD1, CD74, GNB4, TTN, THEMIS, RESF1, RBM20, KMT2A, SAMD3, NR5A2, CD8B, SLAMF7, GGA2, GIMAP4, GALNT1, H1-4, HLA-B, GTPBP8, CD27, HLA-DQA1, CRTAM, NAB1, CD38, FAM3C, ITGAL, NKG7, MOXD1, HLA-F, SFMBT2, ITM2C, HLA-A, DUSP2, SH2D1A, METRNL, SERP2, CNIH2, CKAP2L, IGF2R, PIP4K2A, PTPN6, RAMP1, CD200R1, HLA-DMA, JAKMIP1, PLAAT4, HLA-DRA, VCAM1, LCP2, CD84, NFATC2, TOX, CRIM1, SLF1, CORO1A, IDH2, QPRT, ARPC5L, HLA-C, CST7, ANXA5, ITM2A, PARVG, ETV1, MBD2, SLFN12L, GZMA, HLA-DPB1, TNIP3, PON2, PYHIN1, RASGRP1, HLA-DMB, SEPTIN7, WNK1, PDE7A, MCTP2, DGKH, SLAMF6, BPGM, LIMD2, PRDM1, FASLG, H1-10, EXOSC9, SRSF7, ARAP2, PSMB10, HNRNPLL, HAVCR2, HLA-DRB1, TSC22D1, CHI3L2, RAB27A, ENC1, LSP1, JUND

Column: mmc5.xlsx-1_cNMF_Programs-Unnamed_8
Genes (200): ICOS, SLAMF1, CYTIP, CD27, CCNG2, FAM184A, RTKN2, ZBTB38, DUSP4, MAT2B, BTG3, SOX4, TRAF3, AKIP1, PTGIR, ZFAND5, CD80, ETV7, CD7, CCND2, IGFLR1, IKZF2, ADTRP, IL1R1, IL32, GBP2, LTA, CADM1, LTB, JAK1, GRINA, TNFRSF1B, FRMD4B, LAPTM4B, SH2D2A, RHBDD2, PRDM1, IL2RG, NAMPT, DNPH1, LGMN, KCNN4, CHRNA6, SETD7, HLA-A, TNFRSF18, STAM, CD79B, MAST4, CXCR6, TMT1A, PTP4A3, TYMP, RHOG, ATP13A3, RAB11FIP1, FANK1, BIRC3, SEC14L1, TNIP1, TBC1D4, LAIR2, HAPLN3, HTATIP2, MALT1, EPHX2, STK17B, STAT3, CORO1B, INPP5F, ZC2HC1A, MAP1LC3A, ATOX1, LRG1, TIGIT, IL1R2, CTSA, FLVCR2, ISOC1, PIM2, ICA1, CCR6, POU2F2, TSPAN5, SKAP1, ENTPD1, S100A4, SIRPG, BACH1, PARK7, IL21R, CRADD, ATP1B1, SERPINB9, SYNGR2, NINJ1, CCL22, ID3, CSF2RB, SDC4, NCF4, ACTG2, VDR, CCR8, CACNB2, OTUD5, SNX9, CLEC7A, FCMR, DIRAS3, IKZF4, IL2RA, HS3ST3B1, FAS, GK, ARL6IP5, LY75, HDAC7, DUSP16, SAT1, CALM3, APLP2, BCL2L1, MICAL2, XKRX, PKM, ACP5, TPP1, TNFRSF4, COL9A2, PPM1G, ANKRD10, PHACTR2, SPOCK2, CD59, ARPC1B, TNFRSF8, UCP2, GRSF1, TNFRSF9, UGP2, ARID5B, LRRC32, TRAF1, CD2, HLF, PHLDA1, USP15, BATF, STING1, RGS1, LAYN, IL12RB2, ADAT2, GCNT1, MARCHF3, ZBTB32, FCRL3, IL18R1, PBXIP1, IL2RB, ENO1, GNG8, CTSC, CD28, PMAIP1, PIM3, SDF4, LMCD1, TBC1D8, ZC3H12D, CARD16, GADD45A, USP51, FOXP3, CD247, TNFRSF13B, F5, EBI3, B2M, CUL9, CD4, CREB3L2, ACOT9, PELI1, CASP1, GLRX, HACD1, PAK2, STAC, MYO5C, MGST2, MAGEH1, CTLA4, HPGD, GBP5, SEC11C, PHTF2, CFLAR, CEP55

Column: mmc5.xlsx-1_cNMF_Programs-Unnamed_9
Genes (200): SARDH, CCDC6, PDCD1, TNFSF8, PTPN11, ETV6, KIAA0319L, TP53INP1, SLC9A9, HIPK2, FURIN, PPP1CC, ABCC1, POU2AF1, SOCS1, NMB, TNFRSF18, LIMA1, PLIN2, SMARCA2, TOX2, NDFIP2, PTPN1, SIAH2, PTHLH, G0S2, BTLA, KAT6B, MME, PTPN13, PHTF2, SEC11A, CCR4, NUDT16, CD40LG, NR3C1, COL9A2, RDH10, CCDC50, PGM2L1, SESN3, PVALB, FKBP5, ITM2A, RAB11FIP1, RAB9A, CD28, FAAH2, GRAMD1A, MYO7A, CYSLTR1, JUNB, CD109, CD82, MTHFD2, GEM, ITPKB, GK, MAF, CTLA4, ICA1, ANKRD55, PIM2, SH2D1A, PLAGL2, FLT1, ELMO1, CNKSR3, LY96, CD84, TIGIT, ETV7, NCOA7, NLRP6, TMOD1, HIF1A, FOXN2, GNG4, AGPAT5, ELAPOR1, CFLAR, PRDM1, BATF, AHR, CPM, IGFL2, IL6R, ADGRG1, AHI1, NTRK2, TNIK, NPDC1, RORA, RHBDD2, ITK, TSPAN5, MFHAS1, SMAD1, PASK, BASP1, PKM, CTTN, PAK2, AGFG1, TGIF1, SREBF2, CIRBP, NDUFV2, STAT3, IL6ST, IGFBP4, CD4, ARID5B, STING1, YWHAQ, MAGEH1, IQGAP1, CELF2, RGS1, ZNF281, POR, TLK1, CHGB, FZD3, EBI3, SMAP2, PIK3IP1, SPOCK2, BCAT1, TSC22D3, THADA, FAM107B, BCAS3, NFATC1, DAPP1, TSHZ2, KLRB1, TIAM1, FAM174B, PHACTR2, IL21, CXCL13, CH25H, MSI2, ISCU, RBPJ, ITPR1, SESN1, IRAG2, SMCO4, KSR2, ZBED2, MYL6B, SRGN, LRRC8D, RNASET2, SFXN1, SLCO5A1, SLA, METTL8, CAMK1, NAB1, CNIH1, ZNRF1, FBLN7, NTRK3, DMD, ZNF831, SLC28A3, CTSB, FAIM2, GAB2, TNFSF11, VOPP1, ETS1, LIMS1, PDE7B, PELI1, JAG1, H2AZ1, CAV1, TOX, SERPINE2, HSD11B1, CD200, APP, CYP7B1, SH3TC1, HSPA12A, GPRIN3, UCP2, BBLN, FBXO32, TBXAS1, DUSP4, GRSF1, CHN1, NAP1L4, SNX9, RNF19A

Column: mmc5.xlsx-1_cNMF_Programs-Unnamed_10
Genes (200): ARRB2, CAP1, LAIR1, STK38, CD52, S1PR5, CD3G, LIME1, CLIC1, GIMAP4, SH3BGRL3, PLEK, GIMAP7, PPP1R18, ARPC5L, HLA-B, CDC25B, FCGR3A, PXN, POFUT4, ACTB, ABHD17A, ASCL2, ADGRG1, AOAH, SERPINB6, PRSS23, CMC1, ZAP70, PRF1, ARPC2, TYROBP, CORO1A, PPP1CA, FEZ1, NDUFB7, C12orf75, B2M, ARPC3, MATK, RAC2, AGTRAP, NCAM1, CST7, PTPRCAP, SUN2, NKG7, ITGAM, PSME1, LITAF, SH2D1B, SSBP4, PYHIN1, EFHD2, CD160, CTBP2, MYL12B, KIR2DL3, KLRF1, CES1, KIR3DL2, FGR, CTDSP1, ITGB7, ADRB2, CTSW, CD99, XPNPEP2, TBX21, MYBL1, USP28, CALM1, FLNA, SLAMF7, LCP1, PLAC8, RAP1B, ITGAL, CD8A, NHERF1, SAMD3, CD320, KIF19, IFITM2, PRKCB, ZEB2, ITGB2, KIR2DL1, AHNAK, ANXA6, LYN, LGR6, PDGFD, RASSF1, OSBPL5, ENPP5, SPN, CXCR1, KLRC4, NCR3, PLEKHG3, PLAAT4, PATL2, CDKN2D, GK5, KIR3DL1, VCL, CEP78, CLIC3, GAB3, MYO1G, KLRD1, RAB29, GZMA, MLC1, SH3BP5, GLIPR2, MBP, MMP23B, MYL12A, LSP1, FCRL6, PTP4A2, CD8B, PSMB9, DSTN, BIN2, PTGDR, SELPLG, GSTP1, GZMM, TPST2, COL6A2, MYOM2, KLRG1, MAPK1, TTC16, ABI3, FGFBP2, SASH3, LGALS1, GZMB, PTPN4, SUSD1, AKR1C3, RAP1GAP2, TSPAN32, HLA-C, EMP3, PROK2, CAPN2, CD300A, CCND3, PTGDS, TTC38, GNLY, C1orf21, SYNE1, APOBEC3G, C11orf21, CD244, SPON2, CHST12, GSAP, SYNGR1, ADGRG5, TLE5, IL32, S100A4, GPR141, LYAR, APMAP, LILRB1, RAB37, SYTL1, TGFBR3, CX3CR1, IFITM1, PSMB10, KLRC3, NMUR1, PTGER2, HOPX, ZNF683, CTSC, CYBA, KLRK1, LPCAT1, PFN1, CFL1, S100A6, TM4SF19, SLCO4C1, GZMH, ARHGAP25, NCR1, MYO1F, HCST, EOMES, HLA-E

Column: mmc5.xlsx-1_cNMF_Programs-Unnamed_11
Genes (200): ARPC2, E2F2, SNRPD1, SNRPF, MCM4, CDCA5, MCM7, TALDO1, MND1, CARHSP1, PPIB, PPA1, CFL1, VDAC1, WDR1, PGAM1, AP2S1, FAM111B, COX6B1, PSMD8, CLSPN, CDC6, PSMA2, SLC25A5, UQCRQ, CHEK1, NDUFA11, TMEM106C, PARK7, CENPU, FKBP1A, POMP, MRPL11, NDUFB9, MYL6, PAICS, NME2, COTL1, LIME1, IDH2, C12orf75, NME1, RBM3, MCM10, CORO1A, PCNA, HMGA1, CCDC167, PSMA7, YWHAQ, GAPDH, RAD51, PKMYT1, DTL, MCM2, CLIC1, CD74, E2F1, COX6A1, SNRPG, MCM5, TXN, PSMA6, PDIA6, RBX1, EIF4A1, DCTPP1, TUBB, PSME1, HMGN1, RRM2, SIVA1, ACTB, MRPL52, RNASEH2A, LSM2, SUB1, ARPC5, TUBA1B, RAN, PRELID1, SUMO2, RAD54L, NDUFB2, EIF5A, MCM3, SH3BGRL3, LSP1, ACOT7, NDUFB8, TMSB10, VIM, H2AZ1, GINS2, COX6C, TPM3, STOML2, LDHA, NDUFAB1, CNN2, SERF2, PSMB2, MRPL12, COX7A2, LGALS1, MYBL2, PFN1, STMN1, TK1, PAQR4, SLC25A3, ANXA2, CENPH, ANXA5, RMI2, S100A6, TYMS, CAPZB, SNRPB, PKM, LSM7, GSTP1, ARPC1B, ASF1B, S100A11, RHOA, YBX1, ALDOA, BATF3, HMGB1, TMSB4X, PRDX3, CDT1, PSMB6, PRDX1, S100A4, PTMA, PPIA, NDUFA13, RANBP1, ENO1, PDCD5, SNRPE, NDUFC2, BACC1, DSCC1, ACTR3, SEC61B, DBI, CENPM, MIF, NPM1, NUDT1, NHP2, C1QBP, GNG5, CENPW, ERH, DYNC2I2, COX5A, CDCA7, RAC2, FUT7, ACTG1, TPM4, TPI1, ARPC4, CHCHD2, ARPC3, SNRNP25, ABRACL, TCF19, GGCT, TAGLN2, TXNDC17, CORO1B, NDUFB3, CD99, UQCRH, S100A10, FABP5, DHFR, CDK4, MACROH2A1, DUT, FEN1, H3-3A, CDC45, LSM4, ZWINT, PSME2, CRIP1, HMGN2, ARHGDIB, PPP1CA, COXFA4, LDHB, NDUFA7, COX8A, HINT1
